Source: Rummagene, which extracts columns of genes from supplementary tables. Genes are given as human symbols even where the study used another organism, and not in the table's order.

Genes (24): LAMC1, FGA, FBLN2, EMILIN1, HRG, MFAP4, EFEMP1, BGN, TNC, FLNC, FN1, HSPG2, VTN, PRELP, LAMB2, LAMB1, FBN1, NID2, ELN, POSTN, AZGP1, TGFBI, LUM, DPT
Column: AJT-19-1328.nxml--Core_matrisome
Caption: Rat and human transplant grade kidneys were decellularized via the renal artery with **1**  Matrisome analysis of a decellularized human kidney scaffold shows preservation of both major ECM compounds as well as matrisome‐associated proteins and proteoglycansExtracellular spaceAGRNANXA1ANXA2APCSC4BPACLEC18BCLUDCDDEFA1/BIGHG4IGKCINHBCINHBELTBP1MFAP2MFAP5MFGE8NPNTPDGFBPPIAPROM1PSAPSEMA3GTNFSF12/3Secreted factorsS100A9S100A8

Genes (23): COL6A2, COL4A1, COL1A1, COL14A1, COL18A1, COL4A2, COL5A3, COL4A4, COL7A1, COL4A5, COL4A3, COL4A6, COL8A1, COL6A3, COL5A2, COL6A1, COL12A1, COL5A1, COL1A2, COL3A1, COL11A1, COL21A1, COL10A1
Column: AJT-19-1328.nxml--Matrisome_associated

Genes (17): CPB2, PRSS1, SERPINA3, F9, SERPINB12, SLPI, ITIH3, AMBP, TIMP3, THSD4, MGP, PRSS23, LYZ, SPP2, APOA4, SERPINE2, LTF
Column: AJT-19-1328.nxml--Unnamed_2

Genes (22): CLEC18B, APCS, ANXA2, MFAP2, ANXA1, DCD, INHBE, INHBC, S100A8, LTBP1, SEMA3G, PPIA, MFAP5, S100A9, AGRN, PSAP, NPNT, MFGE8, PROM1, PDGFB, CLU, C4BPA
Column: AJT-19-1328.nxml--Unnamed_3

Paper: PMC6590331
